Paper: PMC4028873
Gene lists read by software from the paper's tables and supplementary files (Rummagene). Names were converted to human gene symbols, whatever the organism studied; row order is not kept.

Column: 1471-2164-15-145-S1.CSV--Unnamed_4
Caption: identified in each cohort after a conservative Holm adjustment for multiple testing (Additional file **1**)  Additional file 1: Table S1meQTLs detected in each cohort  Click here for file
Genes (783): A4GALT, ABCC4, ABCC8, ABCG4, ABO, ACADS, ACKR1, ACOT13, ACOT2, ACSBG1, ACSM1, ACY3, ADAM8, ADAMTS19, ADGRG6, ADH6, ADORA3, AFG3L2, AGA, AGBL2, AGXT, AIFM2, AIRIM, ALDH1A3, ALDH3A1, ALDH5A1, ALKBH1, ALOX12, AMBP, AMDHD1, ANAPC4, ANKRD9, ANO7, APC, APCS, APLNR, APLP2, APOB, APOC2, APOL5, AQP12A, AQP5, ARHGEF11, ARL3, ARRDC1, ARSB, ATF5, ATP12A, ATP13A4, ATP4A, ATP5MC2, ATP6V0A1, ATP6V1G3, ATPAF1, AXL, B3GALT1, B4GALT3, B4GALT4, BACE2, BAG4, BATF, BAX, BBS1, BBS4, BCL2, BIRC7, BLVRA, BPIFA1, BRCA1, BRDT, BTN1A1, BTN3A2, BTNL2, BUB3, C1QTNF6, C1orf50, C22orf15, C6orf15, C9orf78, CA7, CA8, CACHD1, CAPSL, CARS1, CAVIN3, CBR1, CCDC17, CCDC38, CCDC47, CCDC57, CCDC80, CCHCR1, CCR1, CD164L2, CD1A, CD244, CD300C, CD302, CD3G, CD52, CD72, CDC16, CDC42BPA, CDCA2, CDH1, CDH7, CDIPT, CDK10, CDK18, CDKN3, CDO1, CENPA, CENPH, CEP85L, CFAP44, CFAP46, CFHR4, CFTR, CHCHD6, CHD1L, CHGA, CHL1, CHRDL2, CHRM2, CHRNA5, CIB2, CIMAP2, CKAP4, CKMT2, CLCA2, CLCN7, CLCNKA, CLDN15, CLEC12A, CLEC12B, CLEC1A, CLIP3, CLN8, CLTCL1, CLXN, CMTM3, CMTM8, CNGA1, CNMD, CNST, CNTNAP4, COA7, COIL, COL15A1, COL1A2, COQ3, COQ4, CORO7, CPQ, CR1, CRBN, CREB3, CRELD2, CRIPT, CRX, CRYGD, CRYZ, CSF1R, CSH1, CST2, CTBS, CTNND1, CTSW, CTTNBP2, CYB5R1, CYB5R3, CYP26C1, CYP4F11, CYP4F3, CYRIA, DAW1, DCC, DCHS2, DDAH2, DDB2, DDR1, DDT, DEFA1, DENND2B, DHDDS, DHX40, DIO2, DISC1, DKK3, DMKN, DMPK, DNAJC15, DNAJC21, DNTTIP2, DOLK, DPYSL5, DSC1, DSP, DUSP15, EAPP, ECH1, ECHDC2, EDARADD, EDN2, EFCAB13, EIF4A3, ELSPBP1, ENO1, ENOSF1, ENTPD3, EPDR1, EPHX2, EPS8L1, ERP27, ESPL1, ESR2, ETV7, EYA4, F11R, F3, F5, FAIM, FAM161B, FAM180A, FAM89A, FANCG, FBXO27, FCN2, FDX1, FFAR3, FGF12, FGF21, FGFBP1, FLVCR2, FMOD, FN3K, FN3KRP, FNDC7, FSTL3, FUT1, G3BP1, GAB1, GALC, GALM, GALNTL5, GALR1, GAPDHS, GATA4, GCC2, GDF10, GDF3, GDF5, GIMAP4, GJB6, GKN1, GLIS3, GML, GNB5, GNMT, GOLM1, GPNMB, GPR12, GPR146, GPR162, GPR42, GRIK3, GSDMB, GSDME, GSTM5, GSTP1, GTF3C4, GTF3C6, GUCA2B, H2AC6, H4C13, H6PD, HAAO, HAL, HAUS6, HDHD3, HERC1, HEXIM1, HIVEP3, HLA-C, HLA-DRB5, HLA-F, HMGCL, HMOX2, HOXA4, HPR, HSD17B14, HSPB3, HSPB9, HSPG2, HTN3, HTR2A, HTR6, IDH3A, IFI16, IFNK, IFT22, IGDCC3, IGFALS, IL15RA, IL18, IL22RA1, IL33R, IL36R, IL38, IL6, INSL5, INTS15, IRF6, IRF7, ISL2, ITGA1, ITGA11, ITGAX, ITGB3, ITPR2, ITPRIP, JAK2, JRK, KCNA1, KCNA3, KCNA6, KCNAB1, KCNAB3, KCNE1, KCNE3, KCNIP3, KCNJ2, KCNMB3, KCNS1, KHDRBS3, KHNYN, KIAA0040, KIF17, KIF2C, KLF11, KLHDC7A, KLHL5, KLK1, KLK10, KLK8, KLRC1, KLRC2, KRT5, KRT6A, KRTAP13-4, KRTAP17-1, KRTAP9-3, KRTCAP3, LAMC2, LAX1, LCA5L, LCE1B, LCE1C, LCE1E, LCE2B, LCN12, LCTL, LDB2, LDHAL6A, LENG8, LGALS1, LGTN, LHPP, LIG4, LILRA3, LIMD1, LIMD2, LMBR1, LONRF2, LOX, LPAR2, LRIT1, LRRC34, LRRC46, LRRC74A, LRTM1, LSAMP, LXN, LY6K, LY75, LY96, LYPD2, MAP2K1, MAP3K7CL, MAP7, MAPK12, MAPK13, MAT1A, MBL2, MBP, MBTPS1, MC2R, MC5R, MCCC2, ME2, METTL27, MFAP2, MFGE8, MFRP, MGMT, MGST1, MIXL1, MLIP, MMP21, MOB3C, MOCS2, MOGAT2, MPRIP, MPZL2, MRPL28, MRPS26, MSH3, MT1X, MTHFS, MTO1, MTPAP, MTPN, MYF5, MYH11, MYOF, MYOM2, NAALAD2, NAGA, NAP1L5, NAPRT, NAT2, NCS1, NDUFA3, NDUFV1, NEUROD6, NEUROG1, NHERF1, NINJ2, NMB, NME3, NME8, NMUR1, NOL10, NPPA, NPR2, NPSR1, NR0B2, NR1I2, NRG4, NRXN1, NSD3, NSRP1, NT5C2, NTRK2, NUCB1, NUDT12, NUDT9, NUP214, NUP50, OBP2A, OR10A4, OR1N1, OR2L13, OR2W1, OR7A17, ORC5, OSMR, OSTM1, P4HA2, PADI4, PAMR1, PAPSS1, PARVA, PBRM1, PCBP3, PCDHA13, PCDHB8, PDCD1LG2, PDCD6IP, PDGFRA, PDIA3, PDK4, PDP1, PDPN, PDXK, PFKL, PGAM2, PHF13, PHLDB1, PIERCE1, PIGC, PIGM, PIPOX, PIWIL1, PIWIL2, PLA2G4E, PLAAT3, PLAT, PLEKHB1, PLEKHO2, PLEKHS1, PMAIP1, PNLDC1, POGLUT1, POLR2D, POLR3H, PON1, POP1, POU2AF1, PPEF2, PPIE, PPIP5K1, PPP1CA, PPP1R36, PREX2, PRICKLE2, PRKCB, PRKD3, PRKN, PROKR1, PROZ, PRPS1L1, PRRG4, PRSS22, PRSS55, PRUNE2, PSCA, PSENEN, PSKH2, PSMB9, PSMC5, PSMD5, PSPH, PTGER2, PTGIS, PTGR1, PTS, PYROXD2, QDPR, QPCT, QRFP, QRFPR, RAB27B, RAB3IP, RAET1E, RARRES1, RASL10A, RASSF5, RBAK, RBFA, RBMXL2, RBP1, RETNLB, REXO4, RFTN2, RGS5, RHCG, RHOD, RHOJ, RIBC2, RIF1, RIPOR3, RIPPLY3, RNF39, RPF2, RPL31, RPL39L, RSPH1, RSPH6A, RTEL1, RTP3, RUSC2, RWDD2B, S100A1, S100A16, S100B, SACK1A, SACK1F, SACM1L, SAXO1, SBNO1, SBNO2, SCAMP2, SCGB1D1, SCGB1D2, SCMH1, SCML4, SCO1, SCP2, SCUBE2, SEC14L2, SELENBP1, SELP, SEMA3E, SENP1, SERPINA12, SERPINB5, SERPINB6, SF3B4, SF3B6, SFRP2, SGCA, SGCD, SGPP2, SH3BGRL3, SHOC1, SHROOM3, SIGLEC11, SIGLEC7, SIX5, SKA1, SLA, SLC10A4, SLC12A6, SLC16A3, SLC17A3, SLC1A7, SLC22A3, SLC22A5, SLC24A4, SLC25A15, SLC25A24, SLC2A8, SLC30A9, SLC35B3, SLC35F5, SLC39A12, SLC44A3, SLC44A4, SLC46A2, SLC7A6OS, SLC7A9, SLC9A2, SMAP1, SMAP2, SMARCAL1, SMG6, SMPD2, SMPD3, SMPDL3B, SNCG, SND1, SNORC, SNRK, SNRNP200, SNUPN, SNX6, SORBS1, SORT1, SOSTDC1, SOX18, SOX30, SPAG17, SPAG7, SPATC1L, SPC25, SPDEF, SPG7, SPRR3, SRD5A1, SRSF10, SRXN1, SSC4D, ST6GAL1, ST6GALNAC1, ST6GALNAC2, STAC3, STBD1, STEAP2, STEAP3, STIMATE, STOM, STRADA, STRN, SULT1A2, SULT1C2, SUN1, SUN5, SUSD1, SYNE1, SYT1, SYT3, TAB1, TACSTD2, TAGAP, TARBP1, TAS2R3, TAT, TC2N, TCF19, TCF21, TEK, TEKT3, TEX2, TF, TGFB1I1, TGM5, THOP1, TIMP3, TIMP4, TLR9, TMEM109, TMEM129, TMEM204, TMEM43, TMEM61, TMEM79, TNFRSF17, TNFRSF21, TNNC2, TNNI3, TNP1, TNS3, TOP1MT, TP53I3, TP53INP1, TP63, TPM1, TPSAB1, TRAF3IP2, TRAPPC12, TRIM15, TRIO, TRIOBP, TRPM1, TSGA10, TSHR, TTC12, TTC13, TTC23, TTC33, TTLL6, TTR, UBALD1, UBE2F, UCP1, UGT2B28, UHMK1, ULK1, UPK1A, UPK3B, UQCC2, USP44, VAMP5, VHL, VPS28, VPS33A, VSTM4, VTCN1, WBP1L, WDR45B, WEE1, WNK2, WT1, XCL2, XYLT1, YIPF4, ZBTB32, ZBTB40, ZCRB1, ZDHHC3, ZFYVE19, ZNF107, ZNF124, ZNF146, ZNF205, ZNF266, ZNF354B, ZNF436, ZNF44, ZNF45, ZNF460, ZNF577, ZNF581, ZNF678, ZNF80, ZNF83, ZNFX1, ZP2, ZPBP, ZSCAN29, ZSCAN31, ZSCAN4

Column: 1471-2164-15-145-S5.DOCX-0-Genes
Caption: which are involved in common biological processes, such as cell cycle progression (Additional file **5**)  Additional file 5Gene Ontology (GO) terms for mQTLs identified in all cohorts  Click here for file
Genes (8): FLVCR2, HMOX2, IRF6, NUP214, PPIE, PSMD5, UGT2B28, WDR45B
